Paper: PMC2311292
Source: Rummagene, which extracts columns of genes from supplementary tables. Genes are given as human symbols even where the study used another organism, and not in the table's order.

Column: 1471-2164-9-134.nxml--Gene_symbol
Caption: conducting a series of analyses focusing on tryptophan related gene expression data (see Table **1**)  Genes listed in the tryptophan pathway in KEGGHEMK1HSD17B10, HADH2HSD17B4INDO, IDOINDOL1INMTKMOKYNULCMT1LCMT2LNX1MAOAMAOBMETTL2B, METTL2METTL6NFX1OGDHOGDHLPRMT2, HRMT1L1PRMT3, HRMT1L3PRMT5PRMT6, HRMT1L6PRMT7PRMT8, HRMT1L3, HRMT1L4TDO2TPH1, TPRH, TPHTPH2WARS, IFI53WARS2WBSCR22
Genes (24): AADAT AANAT ACAT2 ACMSD AFMID ALDH1A3 ALDH1B1 ALDH2 ALDH3A2 ALDH7A1 ALDH9A1 AOC2 AOC3 AOX1 ASMT CARM1 CAT CYP1A2 DDC ECHS1 EHHADH GCDH HAAO HADHA

Column: 1471-2164-9-134.nxml--Gene_symbol_1
Genes (21): BUD23 HEMK1 HSD17B4 IDO2 INMT KMO KYNU LCMT1 LCMT2 LNX1 MAOA MAOB METTL6 NFX1 OGDH OGDHL PRMT5 PRMT7 TDO2 TPH2 WARS2
